Paper: PMC6111088
Gene lists read by software from the paper's tables and supplementary files (Rummagene). Names were converted to human gene symbols, whatever the organism studied; row order is not kept.

Column: 12192_2018_Article_897.nxml--Name
Caption: The activation of the IRE**1**  Selection of UPR target genes based on the response elements and transcriptional regulation by XBP1 and ATF6CANXDNAJB9DNAJC10ERLEC1P4HBSYVN1VCPDNAJB11DNAJC3EDEM1HYOU1PDIA3PDIA6XBP1HERPUD1HSPA5PDIA4OS9SEL1LSIL1
Genes (20): EDEM1 DNAJB9 P4HB PDIA4 SYVN1 DNAJC10 HSPA5 OS9 ERLEC1 PDIA3 VCP SIL1 PDIA6 SEL1L HYOU1 DNAJB11 HERPUD1 CANX DNAJC3 XBP1
